Gene lists read by software from the paper's tables and supplementary files (Rummagene). Names were converted to human gene symbols, whatever the organism studied; row order is not kept.

Genes (8): ALK, BRAF, FGFR1, FGFR2, FGFR3, MET, NTRK1, NTRK3
Column: po-8-e2400493.nxml-TABLE_3-Actionable_Gene

Paper: PMC11634183
